Gene lists read by software from the paper's tables and supplementary files (Rummagene). Names were converted to human gene symbols, whatever the organism studied; row order is not kept.

Genes (99): PAK3 U2AF1 SRC SETBP1 CTIF KRAS SLC4A5 KHDC4 BRD3 KDR EGFR NTRK1 SMAD4 FANCM CSF3R PPP2R1A RUFY2 MET CTNNB1 ZNF223 NF1 STIM1 PTPRU PTEN CLIP1 ERBB2 NAV3 NTRK3 TERT SMARCA4 KLHL5 STK11 FBXW7 NKX2-1 RAF1 MAP2K1 TSHZ3 GNAS IL32 PPP3CA RIT1 LRP1B SLC38A3 CDH10 FOXA1 ZMYND10 HGF PDGFRA APC GLI3 MTREX HAX1 PIK3CA RB1 SSMEM1 KEAP1 TP53 MDM2 ARID1A TLR4 ITIH5 STX2 FGFR3 GOPC EPHA5 FGFR4 CBL NBPF1 ARHGEF12 PIK3CB RBM10 KARS1 ERBB4 LTK MRC2 ATM ARID2 DOT1L EPHB6 BRAF YEATS4 CDKN2A ARHGAP35 INHBA MGA SETD2 CDKN1B RPL5 IQGAP3 PTPRD CDK12 CDC27 RHPN2 NRAS EPHA3 SMAD2 FLT1 ATF7IP FAT1
Column: crc-26-0073_table_s5_suppst5.xlsx-supplementary_GISTICvariants_lu-Supplementary_Table_5_GISTIC2_output_of_LUAD_driver_genes_in_Treatment_Naive_and_Neoadjuvant_Gefitinib_tumours

Genes (2249): RMDN3 EIF3K BIRC5 CXCL3 ELOVL5 NPIPB6 PSEN1 SMAD7 OST4 ID1 SLMAP HNRNPA1 ANXA5 TUBA1C VTI1B BARHL2 SNRPD3 SLC43A2 LAMTOR1 GPR141 SLC11A1 NFIC SELENOP CAPRIN1 SLFN11 RPL41 ITGAL LUC7L CPTP DDR1 HNRNPC BANF1 TMEM41B TBC1D3C NCF2 ACSS2 ETS2 USP17L12 ELL2 CTBP1 STAB1 LAMA5 RASAL2 CBX5 SULT1C4 LASP1 COL4A1 TUSC2 ITGAV S100A4 TYW1 APOE TCIM MAT2A H2BC15 TM9SF2 POLR2E CLPTM1L CAMK2D RALGDS SRP9 TGM2 DRAP1 H2BC4 RAB20 FCER1G MMP14 SLC7A10 THOP1 LITAF CDC37 BCL2L2 STX12 PSMD3 ARHGDIB ABCC3 BMERB1 MICALL2 TOMM7 SNRPG TRAPPC3 TMT1A SPNS1 MCRIP2 REEP5 TNFRSF21 VKORC1L1 H2AC19 RAP2B RGS12 LGMN HMGN2 SMIM14 PRP4K ZFP36L2 IVNS1ABP PICALM NARS1 PLAC8 SLA TNFRSF1A PTBP3 M6PR CLK2 VEGFA PDIA6 MYOM3 TSC22D3 LY6E NBL1 RPL36 ERO1A RPS13 FAM13A SELENOW KDM5C TIMP1 ETFA LAMTOR2 S100A8 PLSCR1 RBM5 DAP TPI1 AQP3 IFT57 CDC73 CLDN3 B4GALT1 IRF2BP2 PAFAH1B2 ITGB2 IER2 MYL12A FXYD3 PDE4C H1-2 STAT3 NEGR1 NFKBIA KTN1 PGAP3 ICAM1 WNT8A PLP2 IDS LDHA NDUFB8 HMGB2 FAU NOL8 GAK PYCARD PLOD1 TMBIM1 SH3BGRL RNASEK PILRB AEBP1 CSTB TCIRG1 PPP1CA ANKRD36 CDK4 UGCG XRCC6 TCAF1 RPL14 COX6C RETN CREBL2 CAPG ATOX1 ATP1A3 TSPAN3 RFX2 SELENOF OS9 COX6B1 EMP3 CUTA ESD TMEM176B FBRS PNISR RPL36A CRIP1 UBA1 TOP1 ATP6V1B2 CSF3R PSMD4 ABHD12 SERPING1 CYP2W1 SPARC RBCK1 SERPINH1 CALR NDUFAF3 EIF5A BRD4 CD24 SCNN1A COX16 XBP1 GDF15 PPARG AIF1 SYMPK NDUFA3 FAM3A SDC3 EIF4A3 TGFB1 DYNLT3 KRT28 SIRT6 GANAB AMN KLF2 USP22 CD14 ST6GALNAC6 OGFR S100A11 ADAMTSL4 COX7A2 MAOA ABCC5 PLK3 VAMP8 TMPRSS2 MS4A4A RBM6 NCOA2 SHFL C16orf89 LAPTM5 PARM1 PSMA1 SH3GLB1 ARPC5 C4BPA MPRIP PLBD1 GZMB PCBD1 CNN2 RNF187 ZYX PSMB7 HLA-DQB1 SERPINB1 ENOSF1 IARS1 PSMB9 KRTAP10-10 PPP1CC UBD RPL6 ATP6AP1 HNRNPA3 ADCY7 SFPQ UBXN11 ZNF614 ILF3 SCD MNDA ZNF710 SPI1 ACSL4 ITGA5 NCEH1 GPAA1 COPS9 ZRANB2 CD52 PLAAT4 ARL6IP5 LHFPL2 SORBS3 HNRNPF RPS12 YTHDC1 ARF6 PNPLA2 NCOR2 BST2 G6PD FOS TOM1 CS FPR3 BACH1 ISG15 AHNAK MRC1 NDUFS8 SPRED1 CDKN1B NACA PNPLA6 CHCHD2 ZNF549 GALNT2 TAPBP C11orf58 ATP6V0D2 ERCC1 LGALS3 WDR1 MAZ ARL6IP4 KPNA3 SLC50A1 NR1H2 CT47B1 TUBB4B CAP1 EMC3 BTBD6 GLRX MALRD1 SLC8A1 PTP4A1 ZNF787 SERPINA1 CASP4 RPL13A ATP6V1A HNRNPL ISCU ARRB2 RPS23 TPSAB1 CAPNS1 AXL SPPL3 ITCH DNAJB14 EBP ACTN4 SFRP2 HINT1 DNM2 CTSD UPK3BL2 UBB ESYT1 UQCRC1 CEBPB CERS2 USP17L3 HMGCS1 FCGR2C SDC4 HSPA1A JMY WBP2 GPX1 ZNF609 NBPF15 SSNA1 HNRNPK RPS29 IL6ST UBA52 PRKAR1A EIF3G AARS1 PSMA2 SAT1 TRIO H2AC6 HBEGF HS3ST2 ADH5 LGALS8 NRP1 CD46 KCMF1 FLII MAF HNRNPA0 NRBP2 CARS2 HSPA5 FXR1 VDAC2 NEK6 SNRPC LCP1 NCOA4 MANF PABPN1 BAX DAP3 SIGLEC1 ABR ST6GAL1 PTMA ERRFI1 ADGRF5 H2BC12L HLA-C H4C4 PTP4A2 ATP5MG H4C8 STYK1 ACSL1 COX7C ADM QSOX1 CD151 ALDH3A2 NUP58 COL3A1 MYO9B DAB2 PLXNB2 NDUFA13 HNRNPM EXOSC6 ASNS PLXDC2 PNLIPRP3 DAD1 TAF15 CFHR1 CLU TMEM106C CCT3 HNRNPA2B1 ERF TXN ZNF723 GSTK1 NUPR1 C3 EBI3 HOPX IFNGR2 RANBP2 ATP5F1A HEXA ANKRD11 H2AC20 SSR4 CEBPA PHYHD1 HLA-F SRGN CCZ1 IDUA TGIF1 SMPDL3A RNF19A RCC2 ATP6V0D1 PAIP2B MYH14 MPZL2 MYH9 MLF2 FXYD5 C5AR1 RERE RAB21 NAGK JAML PNRC2 GJC3 CIB1 HMGB3 ANKRD28 DDX5 MOCS3 ZNF28 LAMTOR5 LAPTM4A TRIP12 PPP2R2B ECH1 BCL2L1 AGRN WAS SDC1 INPPL1 SMAD2 POR COL6A2 ACE GPI H2AC13 MAGT1 CTSL EIF4A1 CSK MIDN ATP11A EIF4H GPX3 MSMP PCBP1 CYB5R3 ACSF2 SUPT7L ATP5IF1 SGSM3 PDCD1 PLEKHF1 TBXAS1 SDHA RBM3 OAS2 PITX1 CXCL2 TFRC VCAN SERPINF1 CGRRF1 LYRM2 GOLT1B CP ELOC SUN2 MALL TCEA2 RXRA CHKB ELN RAB5C LTA4H C3AR1 PTP4A3 VPS28 POLR2L MPEG1 TXNIP PARP14 EML4 PRKCA EPS8L2 TPD52 NDUFV2 NOP10 CTSH RHOBTB2 VIM TCF7L2 RPL23 RPS4X RPS16 AKR1A1 PSMC4 ARRB1 NSUN5 SNRPD2 TLN1 POU5F1 ATP5MJ WASL SLC3A2 NDUFA1 GABARAPL2 AGER OGA ALDH1A1 VEGFB BTG1 PPIAL4F ACTA2 SF3B1 S100A9 NDUFA2 MICAL2 ZFAND5 FABP5 TMF1 RAF1 SCARB1 MAPK1 WNT3 TMEM258 H1-7 COXFA4L3 EEF1B2 SUB1 DAPK1 TRAPPC5 CD300LF CLTB COX8A TYMP GALM DKK1 MAN2B1 LST1 TSHZ3 RPL26 SLC34A2 BBLN KHDRBS1 PHACTR1 MYOF CSF1R ARF4 HDAC7 RCC1L CLDN4 EPAS1 MFAP4 GSN UBE2V1 GNS SRSF5 MS4A7 PDXK SNRNP70 TPM3 MYO1B ACAD9 IQGAP1 CCNI HSP90AB1 C1R PLEKHO1 PDIA3 SPDYE16 FCGR3A HLA-E DDIT4 MFSD12 PPP4R2 ARPC4 GLUL RABAC1 DNASE2 USO1 CDK2AP1 NFKBIZ CCL13 PLCB2 HNRNPD SMC1A H2AC21 ATXN10 RAB11FIP1 ARRDC1 IDO1 NDUFB10 DDX17 NDUFS5 ARHGAP31 RPL37A TRAPPC1 LACTB LGALS1 LAPTM4B IFNGR1 HLA-B PTPRF RPS7 ADNP RNF149 CDH1 LAMP3 GGA2 GADD45B PDCD5 DPP7 CIMAP1B ZNF764 TNFRSF14 RPS6KB2 ARHGAP18 AHR NAP1L4 BAIAP2L1 USP17L11 SYNE2 CALM2 ATF3 U2AF1L4 NDUFV1 RPL9 JPT1 ADRM1 STX18 PCBP2 SFTPB MT2A RBM8A JOSD2 RPS19 NBPF26 PTCD3 CDC42 ZNF587 PPIG PKMYT1 FBLN1 DDOST PSMD7 CLDN7 TPPP3 DELE1 ATP5PD GPRC5C ACP5 UQCR10 EDC3 CSRP1 ZNF783 ADAM17 LAIR1 COLGALT1 H2AZ1 CTSC SLC37A2 CSTF3 DDX39B GCA GBA1 LPXN C5orf15 RPS17 RPS21 PDCL3 AGPAT2 HNRNPUL1 CD9 TET3 THEM5 CDK9 PRPF3 SRSF3 MSR1 SEMA4B NIBAN2 RACK1 RAP1A ITGA1 RPS6KA1 SLC16A3 HDGF RPL10A GOLGA8A RPLP0 KDM6B AP3S1 VWF IL1RN PRDX2 CSNK2B ARRDC3 IQGAP2 PEPD PARK7 TSPYL2 ATP5F1C SPN COL1A2 ABCA1 MAT2B HEXB RPL21 PEBP1 EIF4A2 PDLIM5 TMSB4X SPTBN1 TMED9 PRPF6 ABHD17A FNBP1 ACAA1 PARP4 CIRBP SFTPD HLA-G KIAA2013 ENTPD6 MLEC PPP3R1 NPIPA1 ERH MAP2K1 SMARCE1 HMGCLL1 RPL35A EMC10 TOB1 ITM2B TSPAN1 CCDC88A RNPEP CLIC5 THRAP3 ITGA4 DHX15 NME2 CPSF1 SLC7A7 PIK3AP1 CCDC47 METRNL ANPEP PRCP RDH10 H3-3B RPL39 ATP5ME POLD4 CBX4 TGFBI EMB COX5B ILF2 CNTLN AUP1 PSMA5 FUCA1 LRATD2 H1-4 SRSF11 COL4A2 RAB11A ERGIC1 IFITM3 PRKRIP1 ATP6AP2 TUBB UCKL1 KLF5 UBE2Z PRKCZ ERP29 AP2S1 TAGLN RBPJ CSNK1D RGS1 SBDS EVL SARDH GPAT2 CALM3 ALG5 ATP13A4 H4C15 CCL18 CFLAR MCEMP1 AP2B1 TIAL1 APMAP TOMM6 BNIP2 RPS27 CYBC1 MRPS21 SERBP1 NOP53 ATP2A2 SNX30 CD81 ADAM9 SEC11A IRS2 TGOLN2 ITGB1 FOLR1 TMEM164 PRKACA TSPAN4 SETD7 CHID1 PPA1 NDUFB6 HSPB1 TLR2 ZC3H7B NDUFB9 GLUD1 ANXA2 SRSF1 TM4SF1 CEBPG SLCO2B1 LEPROT CTSZ SLC71A2 CDO1 CNPY3 CLEC3B DRAM1 RNF130 HNMT CEACAM5 NPM1 RAP1B GABARAP PHAX SCAMP2 PSMB10 LGALS3BP ASPH PSMB4 RTN4 ARL8A OR4C12 DDX4 ADGRL2 C6orf62 ZNF771 CYFIP1 TAOK1 DOK2 NCKAP1L MYC P4HTM ABCA3 RPL7L1 PFDN5 ARPC2 ZNF589 ATP5PO WIF1 CAMK2N1 SCGB3A1 MVP MMP2 SIVA1 MZT2B FGR HM13 RPS25 CNBP DAZAP2 CRIP2 OGT MORF4L1 AP2A2 PSMC5 DIO3 DCN TREM1 IL24 FAM50A NDUFS6 UBE2B PRPF38B LRPAP1 STAT1 TRA2B CD99 ACIN1 CBS ADARB1 MTA1 POLR2I DHRS4 RSU1 PCMTD2 MARK4 CAT RPN2 SRSF9 CCDC112 LAMP2 ATP2C1 CTNND1 JMJD1C H3C15 PIGR PCSK1N RPS28 DPYSL3 APOC2 ATP6V0B SLC11A2 SORT1 UQCRB ALDH2 ENO1 SERPINB6 STAT6 SLC2A3 PLA2G7 SCARB2 NKX2-4 PET100 EIF2S3B ZNF346 CLINT1 FAM111A AMY1A H2BC8 ZC3H14 DNPEP SFTPA2 FKBP2 FNIP2 S100A13 ATRX SYNGR2 DNAJA1 BEX4 UBE2L3 GADD45A PDCD4 FABP3 STX4 RHOC HCST IFITM2 ESRP1 TPM1 HMGN1 FARP1 AHCY YWHAH DDX47 TMED10 CTTN RNF166 STK24 NHSL3 PABPC1 DST ATP5MC3 CKAP4 RPS3 NR4A1 EEF1G TLR4 TSC2 DYNLL1 CD63 ABCB9 MTCH2 PTPN12 TAOK2 TCEA3 AGPS RPL36AL TSPO ZIC3 RAB2A SEM1 NDUFS3 CLTA ARRDC4 NIPSNAP2 SERP1 ALOX5AP CHURC1 NR4A3 SERF2 STX1B PFKFB3 PCOLCE2 SH3GL1 NUCLEOLIN FN1 CHP1 LY86 PRDX1 CANX SYNPO ELOB H3C10 S100A6 BCL9L SFT2D2 ERBB3 H2AC17 SPARCL1 COL1A1 CAMK1D GLS CAPN8 APPL1 PRODH TNFSF13 RPL5 ATP5PB MAPKAPK2 C1orf162 IL10RA MID1IP1 FBP1 PDLIM7 PIGT ALAS1 TBCA HERPUD1 CYP27A1 THEMIS2 SRSF2 GATD3 PRKCI DHX9 RSF1 GRINA SSR2 SPATA2L PSMC2 PDPN RIOK2 PSMD14 DUSP6 TMEM165 FLNA GLA NBPF19 SLC36A1 NUCB1 COPB2 SLC4A2 CLK1 ERBB2 KANK3 LAMP1 CIITA SYK STXBP1 NPNT MCOLN1 PGRMC2 SPIN2B DHCR24 MMP7 CCDC24 NFE2L1 WTAP ENSA TMEM248 IL4I1 NFIX RALY KCNAB2 BGN RAB5IF GATAD1 RPL4 RARRES2 TTC31 WIPI1 KDM4B BSG TALDO1 DYNC1H1 ATP5PF AVPI1 HK3 AQP4 CMKLR1 TIMP3 LRRTM4 ETV3 PTPN5 FAM204A EFNA1 ARAP1 MLPH SLC22A23 NABP1 C4B TAL1 PXDC1 GPX4 DPYD AOC3 ELF3 NCSTN CXCL17 TFG RPN1 APOBEC3A_B CCT4 GPRC5A WDR33 PPP2CA CCL4L2 ATP6V1F SIGIRR CCN1 SEL1L CLIC1 MTCH1 GIT2 MGST3 CXCL5 RAD23A SOCS3 ID3 RBMX TLK2 SFTPC AMDHD2 APOC1 LRCH4 AP2M1 PFKL CCDC13 JUNB MX1 COPE ABCG1 RUVBL2 RBM39 TPM4 SGK1 PEBP4 CCT6A HLA-DQA2 STBD1 PDZD2 SLC1A3 RPL7 CHI3L1 ANKRD13C ANTKMT TNPO1 ARL2 CYCS DPYSL2 TCF25 FCGRT SSRP1 SMIM7 DENND3 CCDC137 SKP1 CXCL9 FNBP4 FAM20C GLIPR2 PSMD11 AK2 KDM2A RGS16 TMBIM6 SPPL2A PPP1R14B TRIP11 PIM3 GPNMB ZBTB7B RPL8 TNS1 CYBB RRBP1 PLTP TMEM63B BCL7C AHCYL1 STXBP2 NICN1 SYVN1 SOX4 KCTD12 NBPF14 DECR1 IGSF6 ATP5MF RRAD PGGHG SQSTM1 CDC50A NDRG1 KLC1 GDI2 OAS1 RPL30 THBS1 ADA2 SARS1 SLAMF8 PSMB8 MESP1 RPS4Y1 MGP FCF1 MARK3 TBC1D22A C1QC CNDP2 GP6 ATP1B3 ADAM10 ALOX5 SEC61G CTDSP2 UBALD2 RPL17 MT1X TXNDC5 JCHAIN PIGY SORL1 ZNF776 GET3 C1QB A2M TLE5 DDAH1 SPANXA1 PSMD2 RHOB ATP5MC1 CD163 EIF4G2 MFSD6L SNURF COX4I1 NUMA1 CGN RING1 EIF4EBP1 CCS PLD3 HNRNPU RPS18 DENND4C RPS6 USP17L17 ATP6V1E1 FHOD1 ADAM15 FTH1 PGD MGAT1 SLC39A8 H1-3 B2M QKI CCL3 RPS26 RCN1 SCO2 MUC20 TGFBR2 SLC31A2 TSPAN13 SRRM2 CFD RPL38 INMT MT1E AK1 LGALS9C CAPN2 CCNL1 CMC2 NDST1 GMFG COPA CFL1 SNX2 RPL19 RPLP2 PRR13 MYO1G ATG14 SAMHD1 IRF1 EIF3D SRSF10 PCNA RPRD1B CXCL16 CEBPD GNPTG HLA-A APP UBE2D3 HCFC1R1 BHLHE41 MBD3 CAV1 PPL KLF6 RAB11B ACADVL KRT18 IRAK1 MRPL14 MAX MAPK8IP3 TMBIM4 FCGR1A CTBS HSPA9 ATP5MK HNRNPDL CXCR4 TPST2 MAPKBP1 CALU ITGAX DACH1 PDIA4 RPS2 JUND TTC33 KRT19 HMGA1 FGF10 SRP14 LILRA5 ABHD2 ATP2B1 HPN TMEM50B ZNF317 CLEC7A SRGAP2B IGF2R PGLS NDNF LAP3 FAM120A CHIT1 FGD2 CCDC88B C1QA PPP1R15A TUFM INHBA G3BP1 UGP2 RSRP1 DBNL MOB1A VPS29 ZFP36 UQCRC2 RPS14 RAB26 TUBB6 ARLN MRPL41 IFI44L EMP2 COL5A2 RPSA RPL12 TAGLN3 RPL22 ARHGEF1 MMP12 PON3 IFIT1 CAST ATG4B PLEKHB2 PCNX2 PABPC4 RAN RPL29 TXN2 BARX2 KCNJ9 PSMB2 EZR BNIP3L AGR3 CFB C1orf116 KRT8 SARAF RPL7A ZNF385A RAD23B COL6A1 MUC1 KLF4 FKBP3 SNX5 ANKRD36B ID2 CD37 ACOT1 H4C1 SUSD2 NRP2 RPS11 DTX3 PHB1 CD22 ACTR10 SRSF6 PRAM1 C19orf33 ITGAM ARPC1B DUSP10 TPM2 SFTA2 NDUFB7 MGST2 CTNNB1 SPOCK2 PSMB3 EVI2B ATP2B4 CKB LYZ NDUFB1 ANXA3 APLP2 OSCAR XAF1 CRABP2 GUK1 TIMM13 LTBP3 IL22RA2 KRTCAP2 KIF13A UPK3BL1 SH3BGRL3 EPDR1 EPCAM ATXN2L ZNF417 MPZL1 BCAM IER5 LAMB2 PHLDA3 CCR1 COTL1 NR1H3 CD47 RPL24 DIAPH2 PFN1 HLA-DPA1 ZNHIT1 HSP90B1 HNRNPAB ZNG1B PERP H3-3A CCDC61 C2 CELF1 YWHAE CD84 HGS C1QL2 RAPGEF1 STMN1 ADGRE5 TAGLN2 CSDE1 PTPRC MEGF8 CPEB3 XPR1 ARF5 OLR1 USP15 DDB1 DDT VPS35 FCGR2B NAMPT RPL18 HSP90AA1 H1-0 EDEM1 ARPC3 RUNX1 RENBP MAGI1 LUM PRDX5 PRMT8 RPL35 MYO6 UCP2 YWHAZ CD55 EIF3I POMZP3 ERV3-1 CLIP1 CD74 HNRNPCL3 LRRFIP1 PPP4R3B SLC40A1 YWHAB GBP2 TMEM14C VAT1 IFI27 CTSS GSTO1 SEC61A1 DBI BCL7B RAB1B MZB1 IER3 ZFP36L1 PECAM1 H3C13 SLC15A3 IP6K2 RASSF3 PTGDS TRPV2 MICOS10 ARHGDIA PDE7A HLA-DMB MYL12B SAA2 TM4SF4 TMA7 MERTK PSMD8 CAPZB TREM2 SLC36A4 SQOR RAB7A GNAS TMEM63A ATP5F1B VDAC1 FGF21 HCLS1 RPS10 IRF9 PJA2 RGL1 JTB NOTCH2NLA ETNK1 HLA-DRB1 OCIAD1 STEAP4 GPS1 STING1 PPP4C HLA-DQA1 ATP5F1D MRPL33 ADAR CORO1C RASGEF1B TXNRD2 FUS MEIKIN COMT VSIG4 ITGA3 UQCR11 UBE2V2 SNAP23 MAGED2 GGTA1 HIF3A TMEM126B CD59 ALDOA SPP1 DEK PPIA PLIN2 NAPSA MAL2 PDE4DIP C1QBP NME3 PGK1 MYL6 RTL8C ASPNAT ACTN1 NPC2 TMED4 HSPD1 CDK11A GTF2I HLA-DMA CTDNEP1 MYL9 NHP2 CYP4B1 JUP EGR1 AGR2 RPL18A INTS6L EPHX1 RHOA CCL2 KLF16 LUC7L3 MACROH2A1 SPCS1 ITGB1BP1 SNX3 DSTN EPN1 PGAM4 PTTG1IP NDUFB3 MKNK2 GNB2 CST3 NBPF12 SMIM22 GBP3 SIPA1L3 GABARAPL1 TMEM176A MARCKS USP25 GNA13 PNN BRI3 MARCO ZXDC BTG2 VASP NPIPB3 DHRS3 SDF4 KRT7 COL6A3 HAVCR2 HYI ATP6V1G1 SPTAN1 GRK2 RGCC SLC25A5 FOXN3 TSNAX TMEM59 INF2 CPM MBD2 SF3B3 LDAF1 NPTN ABHD16A BEX3 HLA-DRA INAVA CYBA RPL31 MIF SOAT1 SVIL STIP1 MT1HL1 TUB HLA-DQB2 SERPINA7 UBL5 WFDC2 CYTH1 CXCL8 MMP9 GLIPR1 HMGB1 SNU13 PPP1R35 CYBRD1 MT1M GUSB MYDGF RPS15A RPS27L ZIM2 EIF4G1 RPS15 PDXDC1 RPS5 COX6A1 ATP6V0C TSC22D1 ZNF696 SLTM PPT1 MDH1 SELPLG CREG1 H2AC11 P4HB RAC2 FLOT2 EFEMP1 LSP1 PTPN1 MTUS1 BTF3 HIPK3 YBX1 KHSRP SDCBP ACP1 DMRTC2 CHD2 TASOR2 BUD23 RPS20 TTYH3 SND1 CCDC107 PRELID3B HSPG2 CD4 KCNK4 UXS1 NANS ATP5MC2 FKBP8 OXSR1 RNASE1 RPL32 MACF1 PLXND1 EIF3L SLC25A4 PARVG OBSCN TMX3 TIMP2 AGAP3 FLNB ZNF680 TNFRSF1B PLBD2 TRMT112 ARL6IP1 VPS8 MTA2 HMOX1 COLEC12 H1-5 NDUFB2 BCAP31 ATF4 SPINT2 LRP5 RTKN2 ERP44 PNRC1 TMSB10 CYB5A RBBP7 PEA15 NUCKS1 CCN2 RPLP1 WDR91 SOD2 CHD4 EWSR1 LDHB RBX1 UBE2L6 BTN3A1 PLAU BASP1 ACTR3 IFI30 C7 ABI1 SEPTIN2 MUC5B IRF8 HIGD1A IFI6 H3C2 LILRB3 SMR3A TRAM1 TBC1D9B ALCAM GAGE10 KRT15 SLC25A6 COXFA4 EIF1 TPP1 ACTR2 AQP1 R3HDM4 DMXL2 UQCRHL RAB1A PUF60 ADPRS ZEB2 HP CIAO2A UNC93B1 FBL DOCK10 C1QL4 RANBP1 COX7B GNB1 SDHC GLMP PSME2 ATP1B1 H2BC18 SCGB1A1 NUBP2 TSPAN15 CSGALNACT2 SNRPN TNFAIP2 LRP1 SLC2A1 IL32 RGS10 HNRNPH1 LMNA C19orf53 NOMO3 CD83 GCHFR UBXN4 LRP10 H2BC5 LIPA TANK WIPF1 CD68 EMILIN2 SRC SP140L PARP2 OSBPL3 VPS37D RAB13 FOLR2 NNMT EIF3E PSENEN SLC31A1 SELENBP1 FERMT3 EIF3A ZMYND8 MXRA8 ARF1 RPS8 CRK DDX3X IFITM1 TNKS2 GRN AK8 DUX4 HSD17B11 PTPRJ UGGT1 SF1 EIF3H SIDT2 AGRP PDCD6 S100A10 BCL3 CTNNA1 RPS27A RPS24 PTPRA EEF1D SLFNL1 SEPTIN9 CTSB LAMTOR4 CITED2 RASSF4 CSTA H4C5 AP3B1 H2AJ CD44 PKM RAD51B RPL15 ANKRD10 GPR183 ARFRP1 PPIAL4A SRI CUX1 CCDC97 LSR LILRB4 RGS2 TKT H2BC11 ATAD3A MLLT6 ZMIZ2 GOLM1 TNFRSF13C FAM3C SERINC1 PTPN6 ZBTB16 OAZ1 STT3A RAB34 RPL34 PSMA7 SERPINE1 NINJ1 APBA3 PIM1 PPP1CB STX7 RNASET2 MINK1 HSPA8 SP100 SUMF2 NAP1L1 GSTP1 MFSD1 RRAGA SCPEP1 RPL27 IGFBP7 SEPTIN7 ZBTB2 WASHC1 ILK C1S PGC HIF1A CEACAM1 ATXN1 SFTPA1 AKR1B1 HSPE1 INTS3 DUSP1 SCGB3A2 RPL28 LFNG POLR2J2 FUBP1 NECTIN2 IGFBP4 LAMB1 MMP19 ZNF208 TAPBPL TACSTD2 DHRS1 PTBP1 PTMS NEDD8 MAGEA4 PRKCSH CYP2A6 HK2 C4orf46 FAM47B WSB1 LONP1 SLC25A3 POLR2J ATF6B LPCAT1 ZFP82 EIF3C ZNF140 SMARCA5 STK17B JUN CTNND2 GRB2 UPP1 RHEB PNO1 DUX5 IFI16 IGHMBP2 EIF3F ATP1A1 CHCHD10 ADH1B VCP RPL27A MEPCE ANXA11 NDUFB4 PPP1R12C CES1 HACD3 EMP1 HPGDS MCL1 CYTIP CTSA FABP4 NFYA MRPL55 ANXA1 CKLF NFKB2 HBA1 TFPI VAPA RPL11 RBM47 EIF4B CCT8 SKI PPP6R1 ASAH1 CRACR2B ST3GAL2 FCMR RNF181 PLAUR CCNL2 SMDT1 ZC3H7A UBE2E2 LILRB5 CSNK1E GM2A LPL PPDPF PRPF39 RNF213 LMAN2 BCL2A1 RPL13 GNAI2 H4C12 MDK RBPMS FHL1 MAP7D1 PYGL RPL37 PLEC FOSL2 LCP2 UQCRQ HIGD2A FLOT1 MDH2 POMP FAHD2B FKBP1A DOK3 PPIB TTC7A ALDH3B2 PSMG3 SDHB TMEM167A IGLL5 RAC1 EP300 EPC1 ATG12 LENG8 HSPA6 ARHGEF2 NCF1 RNH1 LILRB2 CLTC COX5A BLOC1S1 MTX2 CDK5RAP3 SIK1 TOMM40 TYROBP GAA ZNF207 EDF1 MSN MGST1 RAPH1 TLE3 PRKCD MAPRE1 LENG1 TRA2A YBX3 SLPI STAT2 NDUFA10 TCN2 CD53 FCN1 PILRA DOCK2 USF2 ENG HDLBP EIF2AK1 DDIT3 DEGS1 GPC4 RAB39A RTN3 CNN3 PLD4 BLVRA PDLIM1 TRIM14 CD36 ITPRID2 FGL2 MYADM RPS9 GYPC TARDBP HCK TMEM26 COMMD4 SIRPA ISOC1 RPS3A GNG5 ATP6V0E1 ECHS1 HLA-DPB1 FCHO2
Column: crc-26-0073_table_s7_suppst7.xlsx-SuppTable7_DEG_DSPregions-Gene

Paper: PMC13510642
